Paper: PMC4236725
Gene lists read by software from the paper's tables and supplementary files (Rummagene). Names were converted to human gene symbols, whatever the organism studied; row order is not kept.

Column: s12918-014-0107-1.nxml--Mouse
Caption: ranked by the RWR algorithm on the expanded PPI network are shown in Table **5**  Top genes ranked by the RWR algorithm in an expanded PPI network “BioGrid+PRDM9” and their semantic similarity to two recombination related GO termsGenesKPNA2UIMC1FBXW11UBCEP300SMARCA4SMAD3HDAC1POLR2ASMAD2CREBBPRUNX1SMAD4SUMO1DAXXID3MYBPARP1RXRATAT
Genes (10): CREBBP FBXW11 GLI1 GLI2 GLI3 HDAC1 HDAC3 KPNA2 SIN3A UBC

Column: s12918-014-0107-1.nxml--Unnamed_5
Genes (10): CREBBP EP300 ESR1 HCFC1 JUN NFYB RELA SOX10 TAT YWHAB

Column: s12918-014-0107-1.nxml--BioGrid_PRDM9
Genes (20): CREBBP EP300 FBXW11 H2AX H3-3A H3-3B HDAC1 KPNA2 POLR2A RNF212 RUNX1 SMAD2 SMAD3 SMAD4 SMARCA4 SPATA17 SPO11 SUMO1 UBC UIMC1

Column: s12918-014-0107-1.nxml--Unnamed_3
Genes (20): CREBBP DAXX EP300 FBXW11 HDAC1 ID3 KPNA2 MYB PARP1 POLR2A RUNX1 RXRA SMAD2 SMAD3 SMAD4 SMARCA4 SUMO1 TAT UBC UIMC1
